Source: Rummagene, which extracts columns of genes from supplementary tables. Genes are given as human symbols even where the study used another organism, and not in the table's order.

Genes (112): ABCC5 ACER2 ADAT1 AGR3 ANG APEX1 AQP4 ASCL2 AXIN2 BCAS2 CCDC86 CCND2 CD320 CD44 CDC37 CDCA7 CHRNB4 CITED1 CLCN5 CNOT2 CPN1 CTPS1 CYBRD1 DIAPH3 DLK1 DTL DTYMK DYRK3 ECT2 EGR1 EHF EIF2S2 EMP2 EPHB2 EPHB3 ERGIC1 ETS2 ETV4 FOXA3 GGH GLUL GNB1L GTF3C4 HES6 HNRNPR HOPX HS3ST1 HUNK IGFBP4 IMPA2 IMPDH2 KAT2A KCNQ1 KRT18 KRT23 LRIG1 MAD1L1 MARCKSL1 MCM2 MCM3 MCM6 MCM7 MRI1 MSI1 MSX1 MT4 MYL7 NAF1 NPC1 NPC1L1 NR2E3 PAICS PARP1 PASK PIWIL2 POLI PRDX2 PSAT1 PSMG2 REC8 RECQL RNASE4 RNF43 RPL14 RPP14 SHF SKP2 SLC39A14 SLC40A1 SNAPC2 SOX17 SOX4 SOX9 SP5 TC2N TCF7 TCOF1 TGFBR2 TGIF1 TIAM1 TNFRSF12A TNFRSF19 TNNI1 TRIB1 TUBB2B TXNRD3 UBE2T UNG WDFY1 WDR75 ZBTB16 ZC3H8
Column: 41467_2021_23717_MOESM3_ESM.xlsx-Extended_data_Figure_2-Unnamed_0

Paper: PMC8187652
